Paper: PMC11723965
Gene lists read by software from the paper's tables and supplementary files (Rummagene). Names were converted to human gene symbols, whatever the organism studied; row order is not kept.

Column: 41467_2025_55823_MOESM3_ESM.xlsx-Supp_Data_1-ensembl_id
Genes (816): SMYD5, TTC9C, SSRP1, NAGK, RAD51, STRBP, CALM2, KIF15, WNT16, SP110, TMEM11, MCM2, CD69, STARD5, CALCRL, MYBBP1A, CEP72, MCM4, FGD4, PTPRK, CACNA1H, PLK4, PIM2, HYOU1, FBXO43, PFAS, GARS1, TXNDC5, NPTXR, KIF22, NCAPG, IFI44, LIN9, ERICH1, POLD2, SIGLEC16, TRAP1, SLC25A10, PMEPA1, REEP5, DNAAF5, SYVN1, TSGA10IP, MZB1, CADM1, CORO2B, SLC16A10, TMEM263, RADX, WDR90, DCAF4, CENPO, NUP88, TMIE, FANCI, ITM2C, FMNL2, TIMP1, CD28, RNF44, NELL2, ZNF215, B4GALT2, CCNB1, PLK1, SLC2A5, AK5, THAP9, TEKTIP1, TTK, CDCA2, CHMP5, SRRT, KIF24, TIMD4, MS4A6A, EZH2, DACT1, TUBGCP4, SFMBT1, SWSAP1, EBI3, OAS1, KNL1, ATAD3A, TOP2A, CARD6, HSPA9, CCDC159, SRM, PHYHD1, CDC20, LARGE1, HASPIN, MGST2, ATP13A3, NEFL, DUSP5, IFITM3, HSPD1, ARHGAP42, TCF7L2, RACGAP1, SLC39A14, KRT18, FCRL2, MACC1, CDC6, EEIG1, RAB23, FZD3, SLC25A4, SLAIN1, S100A6, PPARD, RCAN3, CCR7, KDM2B, IRF4, DDAH2, SMAGP, CENPU, METTL1, GTF2I, ITGAD, ACOT9, VARS1, LARGE2, GPT2, BACH2, EXO1, MAP2K6, RALGPS2, CHN1, ASS1, TRIM2, TPO, NOC2L, HSBP1, SLC22A23, ATF7, CD300H, RUSF1, ZNF697, RAB3IP, KCNQ5, POLE, MB21D2, ENO3, TIPE2, UGT8, SLC7A5, TP73, RFC4, CRB3, WSB1, CENPN, FOCAD, THOP1, SH2D3A, RINT1, TICRR, RTL8A, ADTRP, HLA-DOA, ISG15, NR1H3, KIF4A, BANK1, UGGT1, MS4A7, DDX54, NUDT16, SLC1A4, CDCA3, TMEM214, CAMK4, SLC9B2, CYSLTR1, USP13, BTLA, CTSL, MAP3K9, FAM153A, DSN1, TVP23C, ATP8B2, MTFR2, PHC1, MCM7, POC1A, GPRC5D, KRT73, BLK, NUP188, NCAPH, CKAP2L, MSTO1, SRPRB, CNOT12, POU2AF1, RAD18, CCDC50, LSR, TRIM28, EPSTI1, TPX2, SLC16A14, CD320, NME6, HOOK1, TMEM200A, IL23A, EFHD1, CBX5, POLQ, SLC29A2, SPAG5, ZWINT, PDIA4, DDX11, LAMA5, CFD, MAP3K21, CHTF18, FKBP4, TLE2, CLIC5, TCAIM, TPD52, NBPF15, EXOC1, SLC7A11, NEK3, TTC3, COL6A1, ARHGAP32, CENPL, C1QA, BRMS1L, APOBR, MS4A4A, HPDL, RECQL4, TXNDC11, AVEN, PDIA6, XPOT, PLA2G2D, CAD, APOBEC3H, GPR82, FDXR, MCM3, FANCD2, SCUBE1, WDHD1, TRAF4, LIPE, TMEM106C, LEF1, CPAP, RGS13, ZNF165, AURKB, RASGRP3, RNF157, WDR76, DMC1, ENAM, CDC50B, SHMT2, RGL1, POLR2D, C1orf162, CCR10, KISS1R, GFPT1, TMEM97, IFI6, ACOXL, SLC45A3, GNL3, SARDH, HKDC1, SEMA3G, PDE4DIP, SEC24A, CCDC134, P2RY14, HJURP, TMEM107, MTHFD1L, LRRC59, HROB, CIP2A, AIFM2, TOPBP1, PRDM1, DERL1, CCR4, POLD1, IDH3A, ODF2, TFRC, DBNDD1, CEP112, ST6GAL1, RAB30, DPP4, HID1, XBP1, B3GLCT, CCNB2, ARHGAP11A, IFIT1, MNMIP1, VSIG10, TMEM198, HSPA1A, E2F8, CDK20, SFXN2, ATXN3, MANF, TCTN1, RFC5, MCM6, CHPF, TMEM201, HACD3, PYCR1, CHAC2, PTGFR, CENPV, TCF19, LGALS9, CYP27B1, GINS2, BIRC3, CFP, METAP1D, TCTA, PLAU, SPATA13, KPNA2, CCDC163, DYNC2I2, UBFD1, HAUS3, AGPAT5, EDEM1, SYNJ2, BRME1, KCNH8, RRM2, TSPYL5, TRAF3, OIP5, PHLDA3, DTNB, SLC17A9, BUB1B, P2RX5, COL19A1, ZDHHC23, CDCA5, LONP1, PLPP5, FCER2, PDK1, FEN1, NCAPG2, DNAJB11, CCNF, KIF23, XCL2, SACK1D, HSP90B1, MILR1, PRSS16, ESCO2, RPS6KL1, TTF2, POLR3E, LGMN, SLC38A5, SPATS2, SYT11, IPO5, FAAH2, NT5E, IFI16, CMC1, HMGA1, CDR2, FBXO5, PDE1B, GNG7, BLVRA, SLC22A17, ARHGAP29, PLAAT2, NIPAL4, TSHR, FCRL5, SMPD4, CDCA8, DDR1, UNG, S100Z, AEBP1, AIRE, UCP2, MCCC1, THOC3, TK1, POMT2, MYBL2, KIF11, IFI44L, UBE3D, CEP131, PHGDH, PROB1, IGLL5, SLC12A2, MID2, CRY1, TRAIP, PUS7, TNFRSF13B, PEG10, EDAR, KIFC1, TERT, MCM5, SOX8, SLC7A6, TNFRSF10D, RGMB, SMCO4, GPR137B, PDE6G, SDC1, HDLBP, CHAF1B, IARS1, ABCB9, GCNT4, SPTLC2, ACAT2, KIF2C, LMO7, KCNN3, SIDT1, TDP1, SPTBN1, HAUS5, MED7, SPC25, SLC35G1, CLSPN, MIXL1, TRNAU1AP, PHKA1, EPS8, PARM1, FOXP3, CAV1, BAG3, CDK1, ZNF202, STIL, MIPEP, RAD51AP1, SPIB, IRS1, GMPPB, PERP, CELSR1, SMARCB1, MYO1D, LDHB, CCND2, CENPM, IGF1, MAPK12, HSPA1L, LRIG1, SLC35F2, CARMIL2, TP53BP1, H4C12, CRELD2, CLIC2, PI16, NCAPH2, GOT2, EIF2AK3, B9D1, CXCR3, GGA2, HIP1R, SNX25, IL15, MCM10, ELL2, RHEX, RND1, IDE, AARS1, ZNF367, PALD1, FCGR3A, CDT1, CHEK2, MSH6, XIAP, IFI35, CATSPER1, SLCO5A1, C4orf33, RTEL1, TCF3, MYL12B, MOXD1, TIMELESS, GAL3ST4, CFAP54, AQP3, FANCC, GINS1, DENND5B, IFITM1, HMCES, PNOC, FIGNL1, NOLC1, KIF18A, IL2RA, NCAPD3, DPAGT1, TNFRSF17, MMP11, DIPK1A, CNIH4, NT5DC2, CANX, CTPS1, EPHX2, ISM1, PGM3, BTNL9, DLG1, RCCD1, PDIA5, LIMS2, ENY2, CCNE2, PCNA, TAF4B, FANCA, WEE1, SHISA8, GPC2, CMTM8, STT3A, NSD2, SRI, SGCB, CDC25A, UHRF1, RTN4RL2, PDE4B, ALDH3B1, CALR, ATXN7L2, AIF1, MTHFD1, RTKN2, ESPL1, CTH, CHAF1A, GEMIN4, OSBPL10, COBLL1, AGPAT4, CLCC1, EPHA1, NAP1L3, TCTN3, DIAPH3, KLC2, CDC45, DTL, FANCG, POLA2, IFI27, CSE1L, OXCT1, GORASP2, MTFR1, DSCC1, OLFML2B, WNT7A, UBE2C, C1QB, CLPTM1L, PKMYT1, POLE2, SLC5A6, CASP1, ALS2CL, MRPS27, FAM111B, PPAT, TRIM47, CAPN12, TAPT1, DDO, HSPA5, BEND5, VARS2, TONSL, CD19, AMN, CXCR5, FCER1G, LMNB2, NUF2, DEPDC1B, CD38, MAGED1, TYMS, KRT72, NDC80, ACVR1C, MELK, FAM161A, KDM1A, SMAD6, LRP5, CD79A, DENND10, ZG16B, SPICE1, RGS16, SCD, CNTNAP2, PBK, DOK4, ZBTB32, KCNA3, CENPP, TOP6BL, ZMYND19, MBOAT4, C19orf38, TSPAN15, NOP58, FANCE, E2F5, BHLHE41, PRC1, BST2, SLFN12, LIG1, PRDM15, PRMT5, CCR6, NOMO1, SYDE2, DERL3, PSD, AFF3, ADRB2, SIGLEC11, KNTC1, FAM167A, TNFRSF13C, SLC25A23, DNAJB14, LRRC20, HSPA13, NDC1, GLDC, WDR4, IMPDH2, LMAN1, LST1, TEDC2, UCHL1, FKBP11, BCAR3, RASSF6, LY6E, SPAG4, NOL10, CEP128, ABI3, EPHB3, POLA1, SEC11C, TYROBP, FOXM1, RHOH, HELLS, PTPN2, BAG2, BUB1, DDX59, THOC1, PKIA, NET1, LOC124903372, SLC41A2, TRAM2, CAMK1, PARP2, PM20D2, CHAC1, ALDH18A1, GINS4, UQCC5, ATAD2, MS4A4E, CNKSR1, FAM3C, EMP3, SLC7A1, TCN2, RBM19, CD79B, CCNE1, TAS1R3, CNKSR2, TRABD2A, SKA1, BHLHA15, HABP4, UBA5, PDXP, TNK1, TRIP13, WNT10A, MAD2L1, PARPBP, SHCBP1, MKI67, TAOK1, BFSP2, LZTS3, IL18, DHRS1, RAD54L, PARP1, DYNLT1, GLCCI1, ICOS, SLC1A3, PSAT1, SLC16A1, HLA-F, ORC1, BLNK, BCL7A, UAP1, PRSS36, COL4A4, SRP68, WFS1, SCMH1, STX12, ERLIN2, PHACTR2, ZFYVE9, CD300C, SEL1L3, APOBEC3A, BICD1, MAN1C1, STT3B, FBLN7, RASGRF2, L2HGDH, LAIR1, CXCL13, S100A5, MCTS2, RCC1, CCNA2, PDS5A, CENPF, ADAM23, FAM171A1, DTX1, GMNN, DNAJC9, JCHAIN, LIG3, CD27, CNN3, CHEK1, TSPAN13, C20orf96, FA2H, PAICS, WDR62, BIRC5, SKA3, N4BP3, KLHL14, RRM1, FCRLA, ORC6

Column: 41467_2025_55823_MOESM3_ESM.xlsx-Supp_Data_1-gene_name
Genes (817): NUDT16, PSD, KIF24, BTLA, RPS6KL1, ODF2, CCDC163, BCL7A, UNG, CENPP, WEE1, STRBP, SKA3, DIAPH3, AMN, B9D1, SMYD5, GINS4, VSIG10, FIGNL1, TMEM106C, IRF4, SHISA8, PLA2G2D, FOXP3, RBM19, NEK3, SRPRB, IGF1, IFI16, TNFRSF10D, RRM1, IFI44L, RAB30, RAD51, DEPDC1B, POU2AF1, CD28, IGL, BTNL9, WDHD1, AIF1, MYBBP1A, CARD6, C1QB, C1QA, NAP1L3, CALCRL, NCAPG2, MSH6, CCR6, CD38, SLC35G1, AGPAT5, TRAF4, COL4A4, BIRC5, LDHB, CCDC50, HJURP, MS4A4E, POLA1, CD69, IMPDH2, SLC7A5, BUB1, LOC102723407, SARDH, KIF22, CBX5, WSB1, SLC17A9, CENPF, FCER1G, EFHD1, SCUBE1, ICOS, TCF19, LARGE2, PRC1, MACC1, DPAGT1, TRAM2, SLC39A14, DLG1, DOK4, CHAC2, MAPK12, CD19, GCNT4, CLIC2, CTPS1, MANF, SLC35F2, ALS2CL, TOP6BL, IFI44, SHCBP1, MOXD1, TTF2, RTN4RL2, KIF4A, DERL1, MS4A6A, ISM1, CDCA3, LGALS9, MYBL2, THOC1, AVEN, HYOU1, FANCD2, SIDT1, MCM2, SLC16A10, EEIG1, PYCR1, BAG3, TRIM47, STT3A, PTPN2, APOBR, FBLN7, RNF44, SKA1, PARM1, BACH2, FCRLA, ERICH1, EBI3, MAN1C1, EDAR, HROB, AARS1, HSPA1A, FAM171A1, TSPAN15, GGA2, CMC1, DNAJB11, SLC25A23, NCAPD3, MELK, STIL, MED7, HSP90B1, GTF2I, DTL, DSCC1, GNL3, CDC25A, GORASP2, SCD, PPARD, SWSAP1, NEFL, MAP3K21, PRDM1, TPO, SNX25, NSD2, MCM4, APOBEC3A, RGL1, PDIA6, BLVRA, MYL12B, FANCG, FANCI, EPSTI1, ASS1, LSR, HSPA1L, OAS1, TSGA10IP, TP53BP1, DHRS1, CEP72, CD320, CLIC5, TIMP1, NDC80, PDIA4, LST1, TTK, CDCA5, GMPPB, METTL1, LRRC20, NCAPG, KIF11, TK1, EXOC1, CD79B, FDXR, KLC2, POLR3E, MIPEP, RTKN2, DACT1, PLK4, RAB23, KNTC1, PTGFR, HLA-F, PERP, HAUS3, ENO3, E2F5, RCCD1, APOBEC3H, CD79A, CDK1, SRM, POLD2, TXNDC11, PM20D2, MID2, CDT1, RUSF1, BANK1, BEND5, MAGED1, S100Z, TTC3, CDK20, CHPF, CXCR5, KIF2C, HIP1R, MCTS2, PI16, PCNA, SLC25A10, CENPO, HKDC1, TDP1, SFXN2, ACOT9, ATXN3, FOCAD, CRY1, NAGK, SRP68, ARHGAP32, OXCT1, TCF7L2, LIG1, PKIA, MCM10, TP73, SSRP1, SLCO5A1, AFF3, FOXM1, ATP8B2, TRAP1, ARHGAP42, CCND2, MYO1D, POLD1, CHTF18, CCDC159, SPICE1, SLC45A3, XCL2, KDM1A, FAM161A, CMTM8, SLC9B2, ZFYVE9, TPX2, PDE6G, SLAIN1, CHEK1, RCAN3, CFD, TMEM11, TMEM201, ITGAD, C19orf38, LOC102724971, LIG3, MGST2, STX12, GINS1, IL15, SH2D3A, ATXN7L2, PLK1, COL19A1, ACAT2, ZNF165, SEMA3G, DDX54, ALDH3B1, UGT8, NUP188, DENND10, BICD1, CD300C, KISS1R, POC1A, ST6GAL1, PFAS, STT3B, SLC16A1, HAUS5, VARS1, GPC2, CAMK1, TIPE2, CTSL, ATP13A3, TONSL, CHN1, SLC29A2, LAMA5, SLC12A2, TPD52, TNFRSF13C, SLC1A4, FCER2, ZNF202, HSPA5, RNF157, PHGDH, NDC1, C20orf96, UBA5, P2RY14, XPOT, ORC1, CCDC134, PALD1, AURKB, GPT2, PHKA1, TEDC2, UCP2, RFC4, B3GLCT, ADTRP, SLC22A23, UGGT1, CDC45, SLC2A5, L2HGDH, RHEX, KIF15, DPP4, SEL1L3, MIXL1, IL18, CRB3, GOT2, CCR10, ZNF697, PDIA5, LMO7, TXNDC5, DDX11, PMEPA1, TFRC, IL23A, CNN3, THAP9, MNMIP1, TRIP13, PUS7, SYT11, RGS16, GLDC, NT5E, UHRF1, DBNDD1, DDX59, TEKTIP1, WNT16, DNAJB14, DDO, TSPYL5, CDR2, LY6E, SLC25A4, IFITM3, NCAPH2, REEP5, MKI67, KIFC1, MAP3K9, RND1, PGM3, CCNB1, TERT, LMNB2, CRELD2, CHAF1B, FAM111B, SFMBT1, HLA-DOA, MTHFD1L, PDE4B, CARMIL2, IFI27, RTL8A, ZBTB32, CATSPER1, TYMS, SCMH1, UBFD1, DERL3, CLCC1, SLFN12, IFIT1, TAOK1, TAPT1, CENPU, CANX, NUF2, TAF4B, STARD5, TIMELESS, P2RX5, SMARCB1, HACD3, SEC24A, IDH3A, KPNA2, CAMK4, WDR62, RAB3IP, CXCL13, SGCB, METAP1D, XBP1, CALM2, SEC11C, OSBPL10, TMEM107, PLPP5, COL6A1, RFC5, NOC2L, KRT73, PDXP, KRT72, TCTN3, PDS5A, PARPBP, TVP23C, HELLS, DDAH2, CCR4, EPHB3, EPHA1, TRNAU1AP, IFI35, TOP2A, KLHL14, BAG2, NME6, SLC22A17, HABP4, WNT7A, CDC50B, RASSF6, SMAD6, ZG16B, CCR7, E2F8, FEN1, CEP128, ARHGAP11A, TRABD2A, NOLC1, MS4A7, CHMP5, RRM2, CHAF1A, FANCC, ABCB9, ELL2, NR1H3, DIPK1A, SPTBN1, TSPAN13, HDLBP, ZDHHC23, MTFR2, N4BP3, CENPN, SYNJ2, LONP1, SRI, SLC41A2, FANCA, CACNA1H, CNOT12, BCAR3, BST2, SYVN1, BHLHE41, KNL1, TRIM2, SMCO4, ADRB2, SLC1A3, USP13, SPATA13, CPAP, FKBP11, FMNL2, SOX8, ALDH18A1, GINS2, RTEL1, IFI6, PSAT1, HPDL, RADX, TMIE, ZNF367, SLC7A1, EDEM1, IDE, CHEK2, IL2RA, MMP11, CIP2A, MCM5, TIMD4, FZD3, NOMO1, KIF23, ADAM23, CYSLTR1, IPO5, IGLL5, TCN2, PHC1, FCRL5, DYNLT1, CFAP54, SPIB, POLA2, C4orf33, CCNE2, NT5DC2, TMEM200A, PNOC, TMEM198, SLC38A5, POLE, POLQ, SIGLEC11, THOC3, CSE1L, GNG7, DNAJC9, RECQL4, CNIH4, ORC6, CYP27B1, FBXO43, LIPE, CLPTM1L, GPR137B, KCNA3, NUP88, HSPA9, FAM153A, LZTS3, MB21D2, PAICS, EXO1, EZH2, CENPV, ESPL1, GFPT1, RAD18, BIRC3, ENY2, TUBGCP4, CCNB2, FA2H, SPAG4, ACVR1C, OLFML2B, PKMYT1, VARS2, FCRL2, LGMN, RHOH, WFS1, TRAIP, ATF7, NOL10, MTHFD1, PLAU, MSTO1, TNK1, SMPD4, CELSR1, MAP2K6, MRPS27, MILR1, KCNN3, MZB1, IRS1, LEF1, KCNQ5, UQCC5, CASP1, MS4A4A, TRAF3, PPAT, KDM2B, RASGRF2, EPHX2, CAPN12, HID1, HSPD1, LAIR1, CD27, MBOAT4, CENPL, LMAN1, PHACTR2, AEBP1, NIPAL4, PARP1, WDR76, CEP112, TSHR, DDR1, HASPIN, AGPAT4, S100A5, SIGLEC16, CTH, GPR82, EPS8, DNAAF5, AIFM2, DYNC2I2, COBLL1, MCM6, NBPF15, HSPA13, CCNA2, RAD51AP1, CADM1, PRDM15, KCNH8, FAM3C, ZNF215, ATAD2, SHMT2, PRSS16, SMAGP, TMEM263, CLSPN, DENND5B, HOOK1, CDCA2, FGD4, IARS1, ZMYND19, SDC1, RGS13, EIF2AK3, DSN1, BRMS1L, RAD54L, FAAH2, MCM3, HMGA1, ENAM, RASGRP3, S100A6, ARHGAP29, LRP5, RCC1, BFSP2, GEMIN4, UCHL1, RGMB, TMEM214, SLC16A14, ITM2C, CKAP2L, TCTA, ATAD3A, CAV1, TCTN1, UAP1, GMNN, AK5, FAM167A, CAD, KIF18A, PIM2, PBK, RINT1, CALR, BHLHA15, H4C12, BLNK, NELL2, WDR90, PEG10, SPATS2, PTPRK, TLE2, MTFR1, JCHAIN, BUB1B, LRRC59, SLC7A6, NET1, ERLIN2, SACK1D, XIAP, C1orf162, SP110, TOPBP1, RACGAP1, AQP3, ESCO2, SPTLC2, CDC20, POMT2, PDE1B, MCM7, TNFRSF17, GLCCI1, TRIM28, FKBP4, PRMT5, TTC9C, TCF3, FCGR3A, TNFRSF13B, PDE4DIP, HSBP1, GAL3ST4, FBXO5, SLC7A11, CDC6, ISG15, IFITM1, WNT10A, NOMO2, LIN9, MCCC1, TYROBP, EMP3, FANCE, THOP1, ACOXL, DTNB, PROB1, CDCA8, AIRE, POLE2, ZWINT, OIP5, KRT18, CNTNAP2, LRIG1, CORO2B, PHYHD1, UBE2C, NCAPH, BLK, DMC1, TCAIM, HMCES, GPRC5D, PARP2, MAD2L1, PHLDA3, DTX1, ABI3, POLR2D, TICRR, PLAAT2, CEP131, RALGPS2, LIMS2, LARGE1, SRRT, CNKSR2, SYDE2, SPAG5, PRSS36, CFP, DCAF4, WDR4, SLC5A6, DUSP5, BRME1, SPC25, PDK1, CCNF, TMEM97, CCNE1, CXCR3, CNKSR1, UBE3D, CENPM, TAS1R3, NOP58, B4GALT2, NPTXR, CHAC1

Column: 41467_2025_55823_MOESM10_ESM.xlsx-Fig_4-A; 41467_2025_55823_MOESM10_ESM.xlsx-Fig_7-B; 41467_2025_55823_MOESM10_ESM.xlsx-Fig_7-Unnamed_12; 41467_2025_55823_MOESM10_ESM.xlsx-Supp_Fig_5-A; 41467_2025_55823_MOESM10_ESM.xlsx-Supp_Fig_5-Unnamed_5; and 1 more
Genes (84): CXCL11, CCL23, TGFB1, PLAU, IL20RA, CCL4, IL15RA, CX3CL1, EIF4EBP1, CD6, ADA, AXIN1, GDNF, LIFR, CD40, CCL11, CXCL5, ARTN, VEGFA, IL24, CCL13, FGF23, TNFSF11, TNFSF12, CCL20, SIRT2, CXCL6, SULT1A1, CD8A, STAMBP, IL12B, NRTN, TSLP, CXCL10, CCL2, FLT3LG, IL10RA, CD5, DNER, TGFA, CCL19, IL4, SLAMF1, TNFRSF9, OSM, IFNG, CASP8, CCL3, HGF, CST5, CCL25, CXCL1, TNFSF14, IL10, IL7, TNFSF10, MMP1, LIF, IL18R1, MMP10, IL17A, CSF1, IL18, TNF, CXCL9, CXCL8, FGF19, FGF21, CD274, LTA, KITLG, S100A12, CCL7, IL22RA1, IL10RB, NTF3, TNFRSF11B, IL17C, CCL8, IL6, CDCP1, CD244, FGF5, CCL28

Column: 41467_2025_55823_MOESM10_ESM.xlsx-Fig_5-C
Genes (72): SCUBE1, TPX2, TUBGCP4, IFI6, COL19A1, BLK, NCAPD3, PKMYT1, ZWINT, KNTC1, MAD2L1, CD300C, DDR1, CD19, CD22, MT2A, NUF2, IFITM3, FCGR3A, RAD51, CD79A, COL4A4, BLNK, OAS1, CFD, BIRC5, SDC1, TOP2A, LAIR1, CDC45, USP18, FOXM1, MMP11, ITGA3, AURKB, ORC1, OIP5, CD79B, IFIT1, DSCC1, FEN1, ISG15, COL6A1, IFITM1, E2F5, POLE, MX1, LIG1, SIGLEC11, LAMA5, KIF2C, BST2, IFI27, MCM10, IFI35, MYBL2, C1QA, BUB1, WEE1, ODF2, OASL, PSMA8, HLA-F, CFP, C1QB, TYROBP, CCNA2, POLA1, TERT, EIF2AK2, SKA1, PLK1

Column: 41467_2025_55823_MOESM10_ESM.xlsx-Supp_Fig_8-A; 41467_2025_55823_MOESM10_ESM.xlsx-Supp_Fig_8-B
Genes (171): SEC13, SAMHD1, TRIM25, PDE12, ISG15, HERC5, NUP37, NUP155, HLA-DPB1, MX2, EIF2AK2, KPNB1, NUP50, PIAS1, TRIM62, NUP43, GBP3, TRIM46, IRF5, NUP58, NUP107, MX1, IRF7, NUP88, TRIM2, IP6K2, KPNA1, HLA-DPA1, ARIH1, TPR, HLA-DQA1, TRIM3, SEH1L, IRF9, TRIM68, HLA-A, ABCE1, POM121C, HLA-DRB1, SMAD7, NUP54, CAMK2G, IFITM3, IFI30, TRIM35, STAT2, SOCS1, NUP188, FCGR1A, TRIM38, EGR1, POM121, SP100, TRIM26, HLA-DRA, KPNA4, EIF4A1, NDC1, MT2A, NUP210, PTAFR, USP18, RAE1, TYK2, IFNG, HLA-F, CAMK2D, IFNAR1, NUP35, GBP4, PPM1B, HLA-C, STAT1, UBC, IFNGR2, HLA-DQB1, UBA7, EIF4G1, EIF4G3, TRIM14, EIF4A3, IFNAR2, SUMO1, PTPN1, IRF8, RNASEL, IRF4, NUP153, KPNA3, NEDD4, NUP98, IFIT5, HLA-DQA2, JAK2, IRF1, CD44, B2M, RANBP2, IFIT2, IFIT3, PML, SOCS3, UBE2E1, TRIM21, BST2, TRIM8, IRF2, IFITM1, IFI6, KPNA2, XAF1, OAS3, NUP62, HLA-DRB5, CIITA, UBE2N, KPNA5, EIF4E3, GBP1, PIN1, IFI27, HLA-E, OASL, IFIT1, NUP160, PTPN6, UBA52, TRIM5, TRIM6, ISG20, EIF4A2, TRIM22, GBP5, GBP2, UBE2L6, IFI35, HLA-DQB2, EIF4E2, RSAD2, NUP93, IFITM2, OAS1, EIF4G2, PSMB8, NUP42, HLA-B, MAPK3, TRIM10, RPS27A, IRF3, PTPN11, AAAS, ADAR, NUP133, RIGI, NCAM1, OAS2, IFNGR1, JAK1, ICAM1, FLNB, UBB, PRKCD, PTPN2, NUP214, NUP205, NUP85, EIF4E, PLCG1, HLA-G, FLNA
